Source: Rummagene, which extracts columns of genes from supplementary tables. Genes are given as human symbols even where the study used another organism, and not in the table's order.

Genes (5): LAMP2, LAMP1, CLU, SYN2, ICAM1
Column: ACEL-19-e13246.nxml--Protein
Caption: mice, a sensitive and quantitative MS proteomic analysis was applied (Figure 5g–i and Table **1**)  Quantitative mass spectrometry analysis of preselected proteins from brain and retinal tissueSynaptophysinSYN2Glutamine synthetaseICAM1HA11Amyloid‐β A4 ProteinCLULAMP1LAMP2

Paper: PMC7681044
